Source: Rummagene, which extracts columns of genes from supplementary tables. Genes are given as human symbols even where the study used another organism, and not in the table's order.

Genes (6): ABCC9, CDH8, FAM193A, FAT4, MAP3K7, SH3BP2
Column: animals-15-00812.nxml-Table_1-Associated_Genes

Paper: PMC11939720
